Paper: PMC3783570
Source: Rummagene, which extracts columns of genes from supplementary tables. Genes are given as human symbols even where the study used another organism, and not in the table's order.

Column: v1.xml-Table_I-Gene_Name
Genes (7): AP1G1, IRF3, MAML1, PXN, RCN2, TSC2, UBE3A

Column: v1.xml-Table_I-Other_Name_s
Genes (5): IRF3, JUN, MAML1, TSC2, UBE3A

Column: v1.xml-Table_II-Gene_Name
Genes (51): AAMP, AJUBA, AMBRA1, ARNT, BAK1, BARD1, BRCA1, CAMSAP3, CASP8, CEP152, CEP44, CEP63, CFAP410, CNOT11, CNOT12, CREBBP, CYLD, DUSP3, EP300, FADD, GPS2, HERC2, HIF1A, JMJD1C, KAT5, KCMF1, MCM7, MGMT, MTA1, MX2, MYC, NEK1, NFX1, NOTCH1, NOTCH2, PML, SLC12A8, TADA3, TERT, TJAP1, TNFRSF1A, TNKS, TP53, TYK2, UBA5, UBR4, UFM1, UHMK1, USP15, XRCC1, ZYX

Column: v1.xml-Table_II-Other_Name_s
Genes (35): AAMP, AJUBA, BARD1, CAMSAP3, CEP152, CEP44, CEP63, CFAP410, CNOT11, CNOT12, CYLD, DUSP3, FADD, IL13, JMJD1C, KCMF1, MGMT, MTA1, MX2, MYC, NEK1, NOTCH1, NOTCH2, PML, SIPA1L1, SLC12A8, TERT, TJAP1, TNKS, TP53, UBA5, UFM1, UHMK1, USP15, XRCC1

Column: v1.xml-Table_III-Gene_Name
Genes (10): DLG1, GOPC, MAGI1, MAGI2, MAGI3, MPDZ, PATJ, PTPN13, PTPN3, SCRIB

Column: v1.xml-Table_III-Other_Name_s
Genes (7): MAGI1, MAGI2, MAGI3, MPDZ, PATJ, PTPN13, PTPN3
